Paper: PMC10272431
Source: Rummagene, which extracts columns of genes from supplementary tables. Genes are given as human symbols even where the study used another organism, and not in the table's order.

Column: Table_1.docx-0-Gene
Caption: as the internal normalization control. The primer pairs used for qRT-PCR were listed in **Supplementary Table S1**  Click here for additional data file
Genes (5): HOXC10, SCNN1B, HOXA4, ABCC3, NNMT
